Paper: PMC9876837
Gene lists read by software from the paper's tables and supplementary files (Rummagene). Names were converted to human gene symbols, whatever the organism studied; row order is not kept.

Column: main.nxml--Official_Gene_Symbol
Caption: SRF from the network resulted in parameters of the degree and betweenness centrality (BC) (**Table 7**)  Summary of the transcription factor interaction network enrichment of the shared hub genes of the T2D and ADCDKN1ASHC1COL22A1SLC1A1FOXC1VIMPRKCAGFAPRHOASRF
Genes (16): SLC25A27 SFTPA1 EGR1 YBX3 AHNAK GFAP SLC1A1 PPEF1 SST BBS7 RERE COL22A1 KCNH8 EXT1 CLCN5 VIM

Column: main.nxml--Genes
Genes (10): EIF4A1 RPS19 LYN PRKCA SHC1 RHOA RPL10A CDKN1A RPLP0 PLCB1

Column: main.nxml--Gene
Genes (10): RHOA PRKCA CDKN1A COL22A1 SRF SHC1 SLC1A1 VIM FOXC1 GFAP

Column: mmc4.csv--Metagene1
Caption: Table S2_V3
Genes (14): DTNA GEM MERTK KANSL1 AHCYL1 SLC4A4 SLC1A3 S100B SERPINE2 SERP1 TUBB2B SETD5 HSPA1A IFIT3

Column: mmc4.csv--Metagene2
Caption: Table S2_V3
Genes (11): TM4SF1 GIMAP7 VIM ZFP36 IFITM3 FAM107A GFAP DEPP1 AHNAK SOCS3 YBX3

Column: mmc4.csv--Metagene3
Caption: Table S2_V3
Genes (11): SESN2 HSPA1A DNAJB1 FKBP4 HSPH1 HSPA6 JMJD6 MKNK2 HSPB1 CD44 SERPINH1

Column: mmc4.csv--Metagene4
Caption: Table S2_V3
Genes (14): AGT ARL17B FAM107A SOX9 ISG20L2 GLUL GFAP KMT2C EIF5B LRRFIP1 TUT7 RBM25 DENND3 NBPF10

Column: mmc4.csv--Metagene5
Caption: Table S2_V3
Genes (13): HILPDA SGSH CD109 LPP ADGRG1 FTL GFAP SAT1 FLCN HSPB1 RANBP10 UBE2G2 STAB1

Column: mmc4.csv--Metagene6
Caption: Table S2_V3
Genes (12): RBPMS LUZP1 EIF5B DEPP1 RBM25 BRD2 AHNAK ELL STAB1 KMT2C SMC3 AK2

Column: mmc4.csv--Metagene7
Caption: Table S2_V3
Genes (12): HSPB1 CST3 RPLP0 SPATC1L MN1 PALLD H1-2 RBPMS RPL10A VIM MSI2 OST4

Column: mmc4.csv--Metagene8
Caption: Table S2_V3
Genes (10): SLC1A1 IL17RB CHD2 BCL6 EGR1 SLC1A3 GPCPD1 BRD4 FAM107A RPLP0

Column: mmc4.csv--Metagene9
Caption: Table S2_V3
Genes (12): SFTPA1 PPEF1 GLUL COL22A1 SLC1A1 LRRC37A2 EGR1 SERPINE2 PCSK6 SST SPHKAP CLPTM1L

Column: mmc4.csv--Metagene10
Caption: Table S2_V3
Genes (13): GLUL LMF1 CHI3L1 ACVR1B CLPTM1L PMP2 SLC1A3 SPATC1L SFN MUC20 CD44 RBM25 SERPINA3
